Paper: PMC5751660
Source: Rummagene, which extracts columns of genes from supplementary tables. Genes are given as human symbols even where the study used another organism, and not in the table's order.

Column: 12863_2017_580_MOESM1_ESM.xlsx-Table_S1-Table_S1_Combined_human_gene_lists_hypothesized_to_be_involved_in_cold_adaptation_according_to_Cardona_et_al_2014_and_Fumagalli_et_al_2015
Genes (58): AIRE, ALK, ANGPTL6, ARSI, CAMK2A, CCDC63, CD74, CFAP410, CHERP, CNTN4, CNTNAP2, CORIN, CYP11B1, DISC1, DNMT3L, DSCAM, DSP, FADS1, FADS2, FADS3, FN3K, FOXN3, GPC6, GRM4, ICOSLG, ITGB8, LAMA2, LIPT2, LONP2, MEIS2, MRTFA, MX2, MYL2, NKAIN2, NRG1, NRXN1, PCNP, PFKL, PLD5, PLXNA4, POLD3, PPFIA2, PSD3, SDCCAG8, SDK1, SGSM3, SLC35F3, SLC38A4, SLC6A7, SNX21, SORCS2, TBX15, TCOF1, TMPRSS3, TRPM2, TSPAN13, WARS2, ZNF518B

Column: 12863_2017_580_MOESM1_ESM.xlsx-Table_S1-Unnamed_1
Genes (59): AIRE, ALK, ANGPTL6, ARSI, CAMK2A, CCDC63, CD74, CFAP410, CHERP, CNTN4, CNTNAP2, CORIN, CYP11B1, DISC1, DNMT3L, DSCAM, DSP, FADS1, FADS2, FADS3, FN3K, FOXN3, GALNT16, GPC6, GRM4, ICOSLG, ITGB8, LAMA2, LIPT2, LONP2, MEIS2, MRTFA, MX2, MYL2, NKAIN2, NRG1, NRXN1, PCNP, PFKL, PLD5, PLXNA4, POLD3, PPFIA2, PSD3, SDCCAG8, SDK1, SGSM3, SLC35F3, SLC38A4, SLC6A7, SNX21, SORCS2, TBX15, TCOF1, TMPRSS3, TRPM2, TSPAN13, WARS2, ZNF518B

Column: 12863_2017_580_MOESM1_ESM.xlsx-Table_S2-Table_S2_Candidate_genes_identified_to_be_under_positive_selection_in_arctic_fox_Kumar_et_al_2015; 12863_2017_580_MOESM1_ESM.xlsx-Table_S2-Unnamed_1
Genes (35): ACOT6, AKT2, ARFRP1, CDKAL1, CPTP, CYP27B1, DDIT3, DDX20, DNAJC1, EEF2, ELMOD3, EXPH5, GGCX, GGT1, GPR161, KIAA0319, LMTK3, MTDH, OSGIN2, PER3, PJA2, PPP2R5E, RAB11FIP5, RNASEH2C, SFI1, SHROOM2, SRFBP1, SWSAP1, TEFM, TIA1, TK2, TUBGCP2, UBE3D, ZFP30, ZNHIT2

Column: 12863_2017_580_MOESM1_ESM.xlsx-Table_S3-Table_S3_Genes_potentially_undergoing_positive_selection_in_Yakutian_horse_Librado_et_al_2015
Genes (129): ABCE1, ADAM28, ADAM7, ADAMDEC1, ADGRL1, ALG11, ANAPC10, ANGEL2, ARID1A, ASF1B, ATF3, ATP7B, ATRIP, B4GALNT2, BANK1, BANP, BATF3, BNIP3, CA5A, CCDC126, CCDC38, CCDC51, CCSER2, CDC25A, CKAP2, CNTN4, COG6, COL7A1, CYBA, DHRS7B, DIAPH3, DNAH11, EPB41L5, EPHA6, ERC1, ERP29, ESRP2, FAM221A, FCAR, FDX2, FER, FLVCR1, FOXO1, FRY, GMDS, GPATCH3, GPN2, GPNMB, GRID2, HECTD4, ICAM1, ICAM4, ICAM5, IGF2BP1, IGF2BP3, IL17C, INHBB, INPP4B, ITFG1, KDF1, KIR3DL1, LENG8, LENG9, MALSU1, MAP2K3, METAP1, MORN1, MRPL4, MRPS31, MVD, NAA25, NATD1, NCR1, NDUFAF2, NECAB1, NEK3, NEK5, NEXN, NFATC3, NR0B2, NSL1, NUDC, OR4C16, OR4K13, OR4K14, OR4N5, OR4P4, OTUD4, PFKFB4, PHKB, PIGV, PJA2, PLA2G15, PLXNB1, PTPN11, PTPN4, RAD52, RAPGEF5, RAVER1, RERE, RGS20, RPS6KC1, S1PR2, SFN, SHISA5, SKI, SLC9A1, SNAI3, SNRPF, SP4, SPATA45, STK31, TANC2, TATDN3, TCEA1, TENT5B, TMEM11, TMEM116, TRA2A, TRAFD1, TREX1, TTYH1, UCN2, VASH2, VPS36, WNK1, ZC3H18, ZDHHC18, ZEB1

Column: 12863_2017_580_MOESM1_ESM.xlsx-Table_S3-Unnamed_1
Genes (127): ABCE1, ADAM28, ADAM7, ADAMDEC1, ADGRL1, ALG11, ANAPC10, ANGEL2, ARID1A, ASF1B, ATF3, ATP7B, ATRIP, B4GALNT2, BANK1, BANP, BATF3, BNIP3, CA5A, CCDC126, CCDC38, CCDC51, CCSER2, CDC25A, CKAP2, CNTN4, COG6, COL7A1, CYBA, DHRS7B, DIAPH3, DNAH11, EPB41L5, EPHA6, ERC1, ERP29, ESRP2, FAM221A, FCAR, FDX2, FER, FLVCR1, FOXO1, FRY, GMDS, GPATCH3, GPN2, GPNMB, GRID2, HECTD4, ICAM1, ICAM4, ICAM5, IGF2BP1, IGF2BP3, IL17C, INHBB, INPP4B, ITFG1, KDF1, LENG8, LENG9, MALSU1, MAP2K3, METAP1, MORN1, MRPL4, MRPS31, MVD, NAA25, NATD1, NCR1, NDUFAF2, NECAB1, NEK3, NEK5, NEXN, NFATC3, NR0B2, NSL1, NUDC, OR4C16, OR4K13, OR4K14, OR4N5, OR4P4, OTUD4, PFKFB4, PHKB, PIGV, PJA2, PLA2G15, PLXNB1, PTPN11, PTPN4, RAD52, RAPGEF5, RAVER1, RERE, RGS20, RPS6KC1, S1PR2, SFN, SHISA5, SLC9A1, SNAI3, SNRPF, SP4, SPATA45, STK31, TANC2, TATDN3, TCEA1, TENT5B, TMEM11, TMEM116, TRA2A, TRAFD1, TREX1, TTYH1, UCN2, VASH2, VPS36, WNK1, ZC3H18, ZDHHC18, ZEB1

Column: 12863_2017_580_MOESM1_ESM.xlsx-Table_S5-Table_S5_Candidate_genes_under_positive_selection_according_to_Hudson-Aguade-Kreitman_test_in_polar_bear_Liu_et_al_2014
Genes (1070): A2M, ABCA13, ABCA8, ABCA9, ABCB4, ABCC2, ABCC6, ABHD11, ABO, ACAD8, ACAN, ACKR1, ACKR2, ACOT4, ACOXL, ACSS3, ACTA2, ACTG1, ACTN1, ACTRT2, ACVR1B, ADAMTS14, ADCY10, ADCY6, ADCYAP1R1, ADGRF1, ADGRF4, ADGRF5, ADI1, ADORA3, ADTRP, AFAP1L1, AFF4, AGAP1, AGT, AGXT2, AHNAK2, AHSG, AK7, AKAP1, AKAP13, AKNA, ALAS1, ALDH1B1, ALDH1L1, ALDH1L2, ALDH5A1, ALDH7A1, ALDOA, ALG3, ALOXE3, ALPK2, ALPK3, AMBP, AMTN, ANKFY1, ANKK1, ANKRD1, ANKRD16, ANKRD31, ANKRD61, ANXA8, AP2B1, AP2S1, APCS, APOB, APOBEC4, APOL3, APOL6, AQP8, ARFGAP3, ARHGAP17, ARHGAP30, ARHGEF5, ARID5B, ARMC10, ARMC6, ART3, AS3MT, ASAH2, ASPH, ATP10A, ATP5MF-PTCD1, ATP5MJ, ATP8B1, ATR, AXIN1, B3GALT5, B4GALT5, BAG1, BANF2, BANK1, BARD1, BBOX1, BCAR1, BCAT1, BCL2L14, BCL7C, BECN1, BFSP1, BIN2, BLTP1, BLVRA, BOD1L1, BOLA2B, BPIFA1, BPIFB1, BPIFB2, BPTF, BTAF1, BTBD16, BTBD18, BUD31, C11orf16, C15orf40, C19orf25, C19orf47, C1QBP, C1orf94, C20orf173, C20orf96, C2CD3, C2orf78, C3AR1, C3orf49, C5AR1, C6, C8A, C9orf153, CAD, CAGE1, CALHM4, CAPN11, CARD8, CARMIL2, CASP9, CAST, CASTOR1, CATSPER1, CCDC14, CCDC144A, CCDC190, CCDC40, CCDC9B, CD14, CD163, CD180, CD2, CD200R1, CD209, CD226, CD5L, CD6, CD9, CDH18, CEBPZ, CEL, CENPE, CENPF, CENPV, CEP15, CEP250, CES5A, CFAP100, CGNL1, CHADL, CHGA, CHMP3, CHRNA2, CHRNA7, CHRND, CIMIP2C, CINP, CKAP2L, CKS2, CLDN15, CLDN25, CLEC4A, CLMN, CNDP2, CNGA4, CNGB1, CNKSR3, CNTNAP4, COA1, COL10A1, COL22A1, COL4A3, COL4A4, COL5A3, COL6A6, COPS9, CORO1C, COX6A1, COX7C, CPA1, CPA2, CPNE1, CPT1A, CPT2, CPXM1, CREB3, CREB3L2, CRPPA, CRTAC1, CSF1, CSMD3, CSNK1D, CSTL1, CTCFL, CTRL, CTSD, CUL7, CWC25, CX3CR1, CYBA, CYCS, CYP17A1, CYP1A2, CYP2C19, CYP2F1, CYP2J2, CYP2U1, CYP3A4, CYP8B1, CYTIP, DACT2, DAO, DBNDD1, DCHS2, DCSTAMP, DDI1, DDI2, DDX18, DENND3, DEPP1, DFFA, DGLUCY, DHRS2, DHRS4, DIS3L, DISP1, DLGAP4, DMBT1, DNAAF1, DNAAF11, DNAH14, DNAH9, DNAJB7, DNAJC16, DNAJC22, DNAL4, DNHD1, DNMBP, DOP1B, DPY19L3, DRC9, DSG3, DSP, DUOX1, DUSP12, DUSP18, DYNC1H1, DYNC2H1, EARS2, ECHDC3, ECI2, EEF1A2, EEF2K, EEFSEC, EFCAB12, EFCAB9, EFHB, EFHC1, EGF, EHD3, EHD4, ELOA, ELOC, ELOVL5, EMB, EMID1, EMP2, ENKUR, ENOPH1, ENPP5, ENPP6, EPG5, EPYC, ERAP2, ERI1, ERICH5, EVI2B, EXD2, EXO1, EXPH5, EYS, F13B, FAM114A1, FAM124B, FAM161B, FAM162A, FAM178B, FAM184B, FAM186A, FAM216B, FAM47E, FANCF, FANCM, FAT1, FAT3, FAT4, FCAMR, FCGBP, FCRL1, FFAR1, FH, FHIP1A, FHIT, FIGNL1, FMO2, FMO3, FNDC1, FNIP2, FOCAD, FOXN4, FOXRED1, FREM2, FRK, FSHR, FTH1, FZD6, GAA, GABRA4, GABRR2, GALNT8, GARIN2, GARIN6, GAS7, GATD1, GCC2, GDE1, GFI1, GFRA3, GJA9, GJB3, GM2A, GNG10, GNPAT, GOLGA3, GOLGA6L6, GPAM, GPC5, GPR160, GPR179, GPRC5D, GPX1, GRAMD2B, GREB1, GRK5, GSTA1, GSTA3, GSTO1, GSX1, GZMA, H2AC17, HACD4, HARS1, HBG2, HEATR4, HEG1, HELB, HEMK2, HERC1, HEXB, HGSNAT, HIGD1A, HIRIP3, HIVEP1, HJURP, HLCS, HMGCL, HMGN2, HNRNPA1, HOGA1, HP, HPS1, HPS3, HRAS, HRG, HSD11B1L, HSPA5, HTR7, IDO2, IFITM3, IFNGR1, IGF2R, IGSF22, IGSF5, IL15RA, IL16, IL17RD, IL1RAP, IL22RA1, IL23A, IL7R, ILDR1, IMPG2, INHBC, INTS15, IPO4, IQGAP2, IRF5, IRGM, ISX, ITGA6, ITGB2, ITGB5, ITPRID1, ITPRID2, ITPRIPL1, ITSN2, IYD, JAM3, JCAD, JMJD7-PLA2G4B, JPH3, KALRN, KANK2, KCNJ2, KCNMB3, KCNN2, KCTD11, KIAA0319, KIAA1549, KIAA1614, KIAA1671, KIF20B, KIF2B, KIF5C, KIFC1, KIFC2, KLHL38, KLRC1, KMT2B, KNDC1, KNG1, KNL1, KNOP1, KPNA7, KRT18, KRT2, KRT20, KRT23, KRT3, KRT38, KRT74, KRT85, KRTAP13-2, KSR1, LAMA1, LAMA3, LAMB4, LAMC1, LAMC3, LAPTM5, LBP, LCMT2, LDAF1, LDHD, LEKR1, LFNG, LIAT1, LIMA1, LIPH, LNX2, LRBA, LRRC37A2, LRRC4C, LRRC66, LRTM3, LSM1, LST1, LTBP2, LTF, LUZP1, LYST, MAB21L3, MADD, MAMSTR, MAP10, MAP1A, MAPRE1, MARF1, MAS1, MATN3, MBL2, MCM10, MCM8, MCPH1, MDFIC, MED13, MELTF, METTL21C, METTL26, MIA2, MICAL1, MKI67, MKKS, MMD2, MMP1, MMP27, MMP8, MOB1A, MOGAT1, MOK, MORN5, MPO, MRC1, MRGPRD, MRGPRX1, MRM1, MRO, MROH2A, MRPL18, MRPL55, MRPS21, MRPS9, MRTO4, MS4A8, MSMB, MTFP1, MUC20, MYH15, MYH3, MYL4, MYO15A, MYO18B, MYO5C, MYO9B, NAGA, NAT10, NBEAL1, NBPF6, NCAN, NCAPH, NCKAP5, NCKAP5L, NCOA3, NCOA5, NDUFA1, NDUFS6, NDUFS8, NEB, NEK11, NEK5, NIBAN1, NIPAL4, NIPBL, NLRP1, NLRP5, NLRP8, NMI, NNMT, NOD2, NOL7, NOP9, NOS2, NOTCH2, NPBWR1, NPHP4, NPNT, NPPB, NQO1, NR0B2, NRF1, NRROS, NRXN3, NSG1, NTMT2, NTN5, NUDT2, NUDT9, NUGGC, NUP210, NUTM1, NUTM2D, OAS1, OAT, OBSCN, OCSTAMP, ODAD3, OGFOD2, OLFM2, OPN3, OR10A4, OR10A7, OR10C1, OR10G2, OR10J1, OR10J5, OR10R2, OR11A1, OR11L1, OR12D3, OR13A1, OR1C1, OR1D2, OR1J2, OR1L6, OR1M1, OR1N2, OR1S2, OR2A12, OR2A14, OR2A5, OR2AG1, OR2AK2, OR2B11, OR2B2, OR2B3, OR2B6, OR2D2, OR2F1, OR2L3, OR2T11, OR2T33, OR2W1, OR2Z1, OR3A1, OR4A47, OR4C11, OR4C46, OR4C6, OR4D5, OR4L1, OR4P4, OR51C1, OR51I1, OR51I2, OR51L1, OR52B2, OR52B4, OR52D1, OR52E2, OR52E4, OR52H1, OR52L1, OR52N4, OR56A4, OR56B1, OR56B4, OR5AN1, OR5AR1, OR5B2, OR5C1, OR5D13, OR5D14, OR5D18, OR5T1, OR5V1, OR5W2, OR6C2, OR6C3, OR6C75, OR6F1, OR6K3, OR6M1, OR7A10, OR7A17, OR7A5, OR7D4, OR7G1, OR8B12, OR8B3, OR8B4, OR8B8, OR8J3, OR8K1, OR8S1, OR8U1, OR9K2, ORM2, OSBP2, OSBPL7, OVCH1, P2RY2, P3H2, PABPC1, PABPC1L, PADI3, PAK1IP1, PANX1, PAPLN, PARD3B, PARP14, PAX1, PBLD, PCDH15, PCNT, PCNX1, PCNX3, PDHA2, PDZK1, PEAK1, PER2, PERM1, PEX11A, PEX2, PEX7, PFKP, PGA5, PGBD5, PHYH, PIGG, PIGV, PIGY, PIK3C2G, PKD1L2, PKHD1L1, PLA2G3, PLAAT3, PLEKHF2, PLEKHG6, PLEKHH2, PLIN3, PMS2, PNLIPRP2, PNPLA6, POLA2, POLR1A, POLR2J, POM121L2, PPDPF, PPIA, PPP1R15B, PPP4R2, PRAME, PRF1, PRKDC, PROC, PRR19, PRR21, PRRT4, PRSS16, PRSS33, PRSS53, PRSS55, PSEN2, PTCD3, PTGFRN, PTGIR, PTMA, PTPRE, QNG1, QSER1, R3HDML, RABEPK, RABGGTA, RALGAPA1, RALGAPA2, RALGDS, RANBP2, RAPGEF6, RBAK, RBIS, RBM23, RCC1L, RDH13, RELN, RESF1, REV3L, RFWD3, RGSL1, RIOX2, RIPK4, RMC1, RMDN2, RMI1, RNF17, RNF186, ROS1, RPAP3, RPL10L, RPL12, RPL17, RPL21, RPL23A, RPL27A, RPL28, RPL29, RPL3, RPL31, RPL32, RPL34, RPL35, RPL35A, RPL36, RPL36A, RPL37, RPL37A, RPL39, RPLP1, RPS12, RPS15A, RPS19, RPS2, RPS20, RPS24, RPS27A, RPS28, RPS29, RPSA, RPUSD2, RRBP1, RRN3, RSL1D1, RTN3, RTP1, RUBCN, RUNDC1, RUVBL2, RWDD2B, RXFP2, SACK1D, SARAF, SASH1, SAT2, SCN1A, SDC4, SDR42E1, SELP, SELPLG, SEM1, SENP5, SERHL2, SERINC3, SERPINA12, SERPINA4, SERPINA5, SERPINB13, SERPINB9, SERPINF1, SET, SFI1, SFXN2, SGCA, SGO2, SGSM1, SH2D4A, SH3BP1, SH3PXD2B, SH3TC2, SHANK2, SIAE, SIRPB1, SIRPB2, SLC12A9, SLC24A1, SLC26A11, SLC26A7, SLC30A9, SLC35D4, SLC37A2, SLC38A4, SLC39A7, SLC4A1AP, SLC4A5, SLC5A1, SLC6A12, SLC7A9, SLC9A2, SLCO2B1, SLFN14, SLIT3, SLITRK6, SMG1, SMIM15, SMTNL1, SMYD4, SNAI3, SND1, SNRPE, SNX19, SOCS5, SP100, SPACA3, SPAG17, SPARCL1, SPATA31E1, SPHKAP, SPINK2, SPMAP1, SPOCD1, SPTBN5, SQOR, SRI, SRRM2, SSBP1, ST14, STARD9, STEAP3, STIL, STIM1, STK32B, STOX2, STXBP2, SUCO, SUGT1, SULT6B1, SVEP1, SYNE1, SYNE2, SYNJ2, SYNPO2, SYT13, SYT3, TACC2, TAF1C, TARBP1, TAS2R39, TAS2R46, TAS2R8, TASOR2, TATDN2, TBCA, TCL1A, TDRD6, TENM1, TEX55, TFG, TG, TGFBR2, TGM7, THAP6, THAP8, THBS4, THNSL1, TIGD1, TIGD2, TIMCC, TIMD4, TIMM23, TJP1, TLE2, TM4SF20, TM7SF3, TMCO6, TMEM106A, TMEM222, TMEM225, TMEM258, TMEM97, TMPRSS15, TMPRSS9, TMSB4X, TNFRSF8, TNN, TOLLIP, TP53RK, TPM3, TPRG1, TPT1, TRAF1, TRAF3IP3, TRAIP, TRANK1, TREML4, TRIM15, TRIM42, TRIM44, TRIM45, TRIM60, TRIOBP, TSGA13, TSLP, TSPAN10, TSPOAP1, TSSK4, TTBK2, TTC3, TTF2, TTN, TUBA1C, TXNDC2, TYMS, TYW2, UBA52, UBA7, UBASH3A, UBE2E3, UBE2T, UBP1, UBQLN1, UCP2, UGT1A3, UGT8, UNC13D, UNC45B, UPK1B, UQCRC2, URB1, USH2A, USP20, USP34, USP43, USP6NL, USPL1, VARS2, VAX2, VCAM1, VCAN, VCL, VGLL4, VHL, VILL, VN1R1, VN1R2, VN1R4, VPS13A, VPS13B, VPS18, VPS45, VSIG10L, VSTM2A, VWA5B1, VWDE, WDCP, WDR49, WDR72, WDR87, WFDC13, WNT2B, WSB1, XDH, XIRP1, ZAR1L, ZBTB25, ZC3HC1, ZDBF2, ZFP3, ZFP37, ZFP69B, ZFYVE19, ZGLP1, ZGRF1, ZIM2, ZMYND10, ZNF114, ZNF133, ZNF177, ZNF2, ZNF208, ZNF268, ZNF331, ZNF334, ZNF366, ZNF420, ZNF483, ZNF485, ZNF596, ZNF639, ZNF646, ZNF764, ZNF804B, ZNF91, ZSCAN31, ZWILCH, ZWINT, ZYX

Column: 12863_2017_580_MOESM1_ESM.xlsx-Table_S5-Unnamed_1
Genes (1058): A2M, ABCA13, ABCA8, ABCA9, ABCB4, ABCC2, ABCC6, ABHD11, ACAD8, ACAN, ACKR1, ACOT4, ACOXL, ACSS3, ACTA2, ACTG1, ACTN1, ACTRT2, ACVR1B, ADAMTS14, ADCY10, ADCY6, ADCYAP1R1, ADGRF1, ADGRF4, ADGRF5, ADI1, ADORA3, ADTRP, AFAP1L1, AFF4, AGAP1, AGT, AGXT2, AHNAK2, AHSG, AK7, AKAP1, AKAP13, AKNA, ALAS1, ALDH1B1, ALDH1L1, ALDH1L2, ALDH5A1, ALDH7A1, ALDOA, ALG3, ALOXE3, ALPK2, ALPK3, AMBP, AMTN, ANKFY1, ANKK1, ANKRD1, ANKRD16, ANKRD31, ANKRD61, ANXA8, AP2B1, AP2S1, APCS, APOB, APOBEC4, APOL3, APOL6, AQP8, ARFGAP3, ARHGAP17, ARHGAP30, ARHGEF5, ARID5B, ARMC10, ARMC6, ART3, AS3MT, ASAH2, ASPH, ATP10A, ATP5MF-PTCD1, ATP5MJ, ATP8B1, ATR, AXIN1, B3GALT5, B4GALT5, BAG1, BANF2, BANK1, BARD1, BBOX1, BCAR1, BCAT1, BCL2L14, BCL7C, BECN1, BFSP1, BIN2, BLTP1, BLVRA, BOD1L1, BOLA2B, BPIFA1, BPIFB1, BPIFB2, BPTF, BTAF1, BTBD16, BTBD18, BUD31, C11orf16, C15orf40, C19orf25, C19orf47, C1QBP, C1orf94, C20orf173, C20orf96, C2CD3, C2orf78, C3AR1, C3orf49, C5AR1, C6, C8A, C9orf153, CAD, CAGE1, CALHM4, CAPN11, CARD8, CARMIL2, CASP9, CAST, CASTOR1, CATSPER1, CCDC14, CCDC144A, CCDC190, CCDC40, CCDC9B, CD14, CD163, CD180, CD2, CD200R1, CD209, CD226, CD5L, CD6, CD9, CDH18, CEBPZ, CEL, CENPE, CENPF, CENPV, CEP15, CEP250, CES5A, CFAP100, CGNL1, CHADL, CHGA, CHMP3, CHRNA2, CHRNA7, CHRND, CIMIP2C, CINP, CKAP2L, CKS2, CLDN15, CLDN25, CLEC4A, CLMN, CNDP2, CNGA4, CNGB1, CNKSR3, CNTNAP4, COA1, COL10A1, COL22A1, COL4A3, COL4A4, COL5A3, COL6A6, COPS9, CORO1C, COX6A1, COX7C, CPA1, CPA2, CPNE1, CPT1A, CPT2, CPXM1, CREB3, CREB3L2, CRTAC1, CSF1, CSMD3, CSNK1D, CSTL1, CTCFL, CTRL, CTSD, CUL7, CWC25, CX3CR1, CYBA, CYCS, CYP17A1, CYP1A2, CYP2C19, CYP2F1, CYP2J2, CYP2U1, CYP3A4, CYP8B1, CYTIP, DACT2, DAO, DBNDD1, DCHS2, DCSTAMP, DDI1, DDI2, DDX18, DENND3, DEPP1, DFFA, DGLUCY, DHRS2, DHRS4, DIS3L, DISP1, DLGAP4, DMBT1, DNAAF1, DNAAF11, DNAH14, DNAH9, DNAJB7, DNAJC16, DNAJC22, DNAL4, DNHD1, DNMBP, DOP1B, DPY19L3, DRC9, DSG3, DSP, DUOX1, DUSP12, DUSP18, DYNC1H1, DYNC2H1, EARS2, ECHDC3, ECI2, EEF1A2, EEF2K, EEFSEC, EFCAB12, EFCAB9, EFHB, EFHC1, EGF, EHD3, EHD4, ELOA, ELOC, ELOVL5, EMB, EMID1, EMP2, ENKUR, ENOPH1, ENPP5, ENPP6, EPG5, EPYC, ERAP2, ERI1, ERICH5, EVI2B, EXD2, EXO1, EXPH5, EYS, F13B, FAM114A1, FAM124B, FAM161B, FAM162A, FAM178B, FAM184B, FAM186A, FAM216B, FAM47E, FANCF, FANCM, FAT1, FAT3, FAT4, FCAMR, FCGBP, FCRL1, FFAR1, FH, FHIP1A, FHIT, FIGNL1, FMO2, FMO3, FNDC1, FNIP2, FOCAD, FOXN4, FOXRED1, FREM2, FRK, FSHR, FTH1, FZD6, GAA, GABRA4, GABRR2, GALNT8, GARIN2, GARIN6, GAS7, GATD1, GCC2, GDE1, GFI1, GFRA3, GJA9, GJB3, GM2A, GNG10, GNPAT, GOLGA3, GOLGA6L6, GPAM, GPC5, GPR160, GPRC5D, GPX1, GRAMD2B, GREB1, GRK5, GSTA1, GSTA3, GSTO1, GSX1, GZMA, H2AC17, HACD4, HARS1, HBG2, HEATR4, HEG1, HELB, HEMK2, HERC1, HEXB, HGSNAT, HIGD1A, HIRIP3, HIVEP1, HJURP, HLCS, HMGCL, HMGN2, HNRNPA1, HOGA1, HP, HPS1, HPS3, HRAS, HRG, HSD11B1L, HSPA5, HTR7, IDO2, IFITM3, IFNGR1, IGF2R, IGSF22, IGSF5, IL15RA, IL16, IL17RD, IL1RAP, IL22RA1, IL23A, IL7R, ILDR1, IMPG2, INHBC, INTS15, IPO4, IQGAP2, IRF5, IRGM, ISX, ITGA6, ITGB2, ITGB5, ITPRID1, ITPRID2, ITPRIPL1, ITSN2, IYD, JAM3, JCAD, JMJD7-PLA2G4B, JPH3, KALRN, KANK2, KCNJ2, KCNMB3, KCNN2, KCTD11, KIAA0319, KIAA1549, KIAA1614, KIAA1671, KIF20B, KIF2B, KIF5C, KIFC1, KIFC2, KLHL38, KLRC1, KNDC1, KNG1, KNL1, KNOP1, KPNA7, KRT18, KRT2, KRT20, KRT23, KRT3, KRT38, KRT74, KRT85, KRTAP13-2, KSR1, LAMA1, LAMA3, LAMB4, LAMC1, LAMC3, LAPTM5, LBP, LCMT2, LDAF1, LDHD, LEKR1, LFNG, LIAT1, LIMA1, LIPH, LNX2, LRBA, LRRC37A2, LRRC4C, LRRC66, LRTM3, LSM1, LST1, LTBP2, LTF, LUZP1, LYST, MAB21L3, MADD, MAMSTR, MAP10, MAP1A, MAPRE1, MARF1, MAS1, MATN3, MBL2, MCM10, MCM8, MCPH1, MDFIC, MED13, MELTF, METTL21C, METTL26, MIA2, MICAL1, MKI67, MKKS, MMD2, MMP1, MMP27, MMP8, MOB1A, MOGAT1, MOK, MORN5, MPO, MRGPRD, MRGPRX1, MRM1, MRO, MROH2A, MRPL18, MRPL55, MRPS21, MRPS9, MRTO4, MS4A8, MSMB, MTFP1, MUC20, MYH15, MYH3, MYL4, MYO15A, MYO18B, MYO5C, MYO9B, NAGA, NAT10, NBEAL1, NBPF6, NCAN, NCAPH, NCKAP5, NCKAP5L, NCOA3, NCOA5, NDUFA1, NDUFS6, NDUFS8, NEB, NEK11, NEK5, NIBAN1, NIPAL4, NIPBL, NLRP1, NLRP5, NLRP8, NMI, NNMT, NOD2, NOL7, NOP9, NOS2, NOTCH2, NPBWR1, NPHP4, NPNT, NPPB, NQO1, NR0B2, NRF1, NRROS, NRXN3, NTMT2, NTN5, NUDT2, NUDT9, NUGGC, NUP210, NUTM1, NUTM2D, OAS1, OAT, OBSCN, OCSTAMP, ODAD3, OGFOD2, OLFM2, OPN3, OR10A4, OR10A7, OR10C1, OR10G2, OR10J1, OR10J5, OR10R2, OR11A1, OR11L1, OR12D3, OR13A1, OR1C1, OR1D2, OR1J2, OR1L6, OR1M1, OR1N2, OR1S2, OR2A12, OR2A14, OR2A5, OR2AG1, OR2AK2, OR2B11, OR2B2, OR2B3, OR2B6, OR2D2, OR2F1, OR2L3, OR2T11, OR2T33, OR2W1, OR2Z1, OR3A1, OR4A47, OR4C11, OR4C46, OR4C6, OR4D5, OR4L1, OR4P4, OR51C1, OR51I1, OR51I2, OR51L1, OR52B2, OR52B4, OR52D1, OR52E2, OR52E4, OR52H1, OR52L1, OR52N4, OR56A4, OR56B1, OR56B4, OR5AN1, OR5AR1, OR5B2, OR5C1, OR5D13, OR5D14, OR5D18, OR5T1, OR5V1, OR5W2, OR6C2, OR6C3, OR6C75, OR6F1, OR6K3, OR6M1, OR7A10, OR7A17, OR7A5, OR7D4, OR7G1, OR8B12, OR8B3, OR8B4, OR8B8, OR8J3, OR8K1, OR8S1, OR8U1, OR9K2, ORM2, OSBP2, OSBPL7, OVCH1, P2RY2, P3H2, PABPC1, PABPC1L, PADI3, PAK1IP1, PANX1, PAPLN, PARD3B, PARP14, PAX1, PBLD, PCDH15, PCNT, PCNX1, PCNX3, PDHA2, PDZK1, PER2, PERM1, PEX11A, PEX2, PEX7, PFKP, PGA5, PGBD5, PHYH, PIGG, PIGV, PIGY, PIK3C2G, PKD1L2, PKHD1L1, PLA2G3, PLAAT3, PLEKHF2, PLEKHG6, PLEKHH2, PLIN3, PMS2, PNLIPRP2, PNPLA6, POLA2, POLR1A, POLR2J, POM121L2, PPDPF, PPIA, PPP1R15B, PPP4R2, PRAME, PRF1, PRKDC, PROC, PRR19, PRR21, PRRT4, PRSS16, PRSS33, PRSS53, PRSS55, PSEN2, PTCD3, PTGFRN, PTGIR, PTMA, PTPRE, QNG1, QSER1, R3HDML, RABEPK, RABGGTA, RALGAPA1, RALGAPA2, RALGDS, RANBP2, RAPGEF6, RBAK, RBIS, RBM23, RCC1L, RDH13, RELN, RESF1, REV3L, RFWD3, RGSL1, RIOX2, RIPK4, RMC1, RMDN2, RMI1, RNF17, RNF186, ROS1, RPAP3, RPL10L, RPL12, RPL17, RPL21, RPL23A, RPL27A, RPL28, RPL29, RPL3, RPL31, RPL32, RPL34, RPL35, RPL35A, RPL36, RPL36A, RPL37, RPL37A, RPL39, RPLP1, RPS12, RPS15A, RPS19, RPS2, RPS20, RPS24, RPS27A, RPS28, RPS29, RPSA, RPUSD2, RRBP1, RRN3, RSL1D1, RTN3, RTP1, RUBCN, RUNDC1, RUVBL2, RWDD2B, RXFP2, SACK1D, SARAF, SASH1, SAT2, SCN1A, SDC4, SDR42E1, SELP, SELPLG, SENP5, SERHL2, SERINC3, SERPINA12, SERPINA4, SERPINA5, SERPINB13, SERPINB9, SERPINF1, SET, SFI1, SFXN2, SGCA, SGO2, SGSM1, SH2D4A, SH3BP1, SH3PXD2B, SH3TC2, SHANK2, SIAE, SIRPB1, SIRPB2, SLC12A9, SLC24A1, SLC26A11, SLC26A7, SLC30A9, SLC35D4, SLC37A2, SLC38A4, SLC39A7, SLC4A1AP, SLC4A5, SLC5A1, SLC6A12, SLC7A9, SLC9A2, SLCO2B1, SLFN14, SLIT3, SLITRK6, SMG1, SMIM15, SMTNL1, SMYD4, SNAI3, SND1, SNRPE, SNX19, SOCS5, SP100, SPACA3, SPAG17, SPARCL1, SPATA31E1, SPHKAP, SPINK2, SPMAP1, SPOCD1, SPTBN5, SQOR, SRI, SRRM2, SSBP1, ST14, STARD9, STEAP3, STIL, STIM1, STK32B, STOX2, STXBP2, SUCO, SUGT1, SULT6B1, SVEP1, SYNE1, SYNE2, SYNJ2, SYNPO2, SYT13, SYT3, TACC2, TAF1C, TARBP1, TAS2R39, TAS2R46, TAS2R8, TASOR2, TATDN2, TBCA, TCL1A, TDRD6, TEX55, TFG, TG, TGFBR2, TGM7, THAP6, THAP8, THBS4, THNSL1, TIGD1, TIGD2, TIMCC, TIMD4, TIMM23, TJP1, TLE2, TM4SF20, TM7SF3, TMCO6, TMEM106A, TMEM222, TMEM225, TMEM258, TMEM97, TMPRSS15, TMPRSS9, TMSB4X, TNFRSF8, TNN, TOLLIP, TP53RK, TPM3, TPRG1, TPT1, TRAF1, TRAF3IP3, TRAIP, TRANK1, TREML4, TRIM15, TRIM42, TRIM44, TRIM45, TRIM60, TRIOBP, TSGA13, TSLP, TSPAN10, TSPOAP1, TSSK4, TTBK2, TTC3, TTF2, TTN, TUBA1C, TXNDC2, TYMS, TYW2, UBA52, UBA7, UBASH3A, UBE2E3, UBE2T, UBP1, UBQLN1, UCP2, UGT1A3, UGT8, UNC13D, UNC45B, UPK1B, UQCRC2, URB1, USH2A, USP20, USP34, USP43, USP6NL, USPL1, VAX2, VCAM1, VCAN, VCL, VGLL4, VHL, VILL, VN1R1, VN1R2, VN1R4, VPS13A, VPS13B, VPS18, VPS45, VSIG10L, VSTM2A, VWA5B1, VWDE, WDCP, WDR49, WDR72, WDR87, WFDC13, WNT2B, WSB1, XDH, XIRP1, ZAR1L, ZBTB25, ZC3HC1, ZDBF2, ZFP3, ZFP37, ZFP69B, ZFYVE19, ZGLP1, ZGRF1, ZMYND10, ZNF114, ZNF133, ZNF177, ZNF2, ZNF208, ZNF268, ZNF331, ZNF334, ZNF366, ZNF420, ZNF483, ZNF485, ZNF596, ZNF639, ZNF646, ZNF764, ZNF804B, ZNF91, ZSCAN31, ZWILCH, ZWINT, ZYX

Column: 12863_2017_580_MOESM1_ESM.xlsx-Table_S6-Table_S6_Positively_selected_genes_in_the_minke_whale_Yim_et_al_2014
Genes (242): AAGAB, ABHD5, ABL1, ADGRF3, ADIPOR2, AGA, AGFG2, AGPAT1, AGTRAP, AHCTF1, AKAP12, ALG13, AMBRA1, ANKFN1, ANKH, ANKRD40, AP4E1, APOBR, ARFIP1, ATE1, BACE2, BATF2, BCAP31, BRF2, C16orf95, C17orf67, C1orf87, C2orf72, C3orf49, C4BPA, CALB1, CALR3, CAPN7, CARNS1, CCDC136, CCDC141, CCDC15, CCDC17, CCDC30, CCDC82, CCNB3, CD24, CD79A, CDHR5, CECR2, CENPE, CEP89, CEP97, CEPT1, CFAP44, CFAP65, CFI, CFP, CHD1L, COL6A1, COLGALT1, CORO7, CRACD, CRIP3, CTPS2, CUL9, CXorf58, DAAM1, DCDC1, DCP1B, DCUN1D5, DDX46, DECR2, DERL1, DHRS13, DHX38, DHX9, DKC1, DMKN, DMP1, DPM1, DSG1, DTX3L, ECD, EMILIN3, ERCC8, FAM186B, FAM219B, FAM43A, FAS, FBXL19, FMR1NB, FOXH1, FSCB, GATA4, GATD3, GOLGA1, GOLGB1, GPER1, GPR151, GPR173, GTF3A, HOMEZ, HPSE, HRH1, IFNAR2, IFT80, IL17RC, IL1A, IL2, IL3, IRS4, KBTBD12, KIAA1549L, KIAA1671, KIDINS220, KIF21B, KLHDC8B, KNG1, LARP4, LGALS4, LPCAT3, LRPPRC, LRRC56, LRRK2, LY96, MAGIX, MANEA, MCMBP, MED18, METTL17, MFSD6L, MFSD8, MGARP, MNMIP1, MPHOSPH8, MTMR1, MUC4, MUC7, MUTYH, MYOT, NASP, NEB, NEIL3, NEK4, NELFB, NHLRC2, NMBR, NPPC, NPY4R, NRP1, NSMAF, NUDT22, NUFIP1, ODR4, OPALIN, P4HA1, PDE10A, PDE4C, PDPN, PFAS, PKDREJ, POPDC1, PRAP1, PRRT4, PRSS53, PTGR1, PTX3, QRICH2, QSOX1, RAB9A, RABAC1, RANBP3L, RARS2, RASSF1, RHBDF2, RNASET2, ROBO4, RPRD2, RRBP1, RRP1B, SAMD14, SCAF11, SCML1, SEC24C, SEH1L, SELPLG, SGSM3, SH2B3, SLC13A1, SLC13A4, SLC18B1, SLC25A48, SLC30A1, SLC30A10, SLC39A9, SLC6A3, SMAD4, SMTN, SNIP1, SPAG17, SPATA31H1, SPINK5, SPN, SPTBN5, SRI, SRP54, ST18, STK31, STUM, SYCE2, TASOR2, TBCD, TCTN2, TESPA1, TFAP2A, TICAM2, TIPE2, TMC4, TMEM168, TMEM270, TMEM61, TMEM92, TOM1L1, TPR, TRAPPC14, TRH, TRIM40, TRMT10B, TSPAN2, VAC14, VEGFD, VEPH1, VPS53, WDR41, WDR70, ZACN, ZBTB33, ZC3HAV1, ZC3HAV1L, ZCWPW1, ZDBF2, ZDHHC20, ZMYND12, ZNF511, ZNF629, ZSCAN10

Column: 12863_2017_580_MOESM1_ESM.xlsx-Table_S6-Unnamed_1
Genes (238): AAGAB, ABHD5, ABL1, ADGRF3, ADIPOR2, AGA, AGFG2, AGPAT1, AGTRAP, AHCTF1, AKAP12, ALG13, AMBRA1, ANKFN1, ANKH, ANKRD40, AP4E1, APOBR, ARFIP1, ATE1, BACE2, BATF2, BCAP31, BRF2, C16orf95, C1orf87, C2orf72, C3orf49, C4BPA, CALB1, CALR3, CAPN7, CARNS1, CCDC136, CCDC141, CCDC15, CCDC17, CCDC30, CCDC82, CCNB3, CD24, CD79A, CDHR5, CECR2, CENPE, CEP89, CEP97, CEPT1, CFAP44, CFAP65, CFI, CFP, CHD1L, COL6A1, COLGALT1, CORO7, CRACD, CRIP3, CTPS2, CUL9, CXorf58, DAAM1, DCDC1, DCP1B, DCUN1D5, DDX46, DECR2, DERL1, DHRS13, DHX38, DHX9, DKC1, DMKN, DMP1, DPM1, DSG1, DTX3L, ECD, EMILIN3, ERCC8, FAM186B, FAM219B, FAM43A, FAS, FMR1NB, FOXH1, FSCB, GATA4, GATD3, GOLGA1, GOLGB1, GPER1, GPR151, GPR173, GTF3A, HOMEZ, HPSE, HRH1, IFNAR2, IFT80, IL17RC, IL1A, IL2, IL3, IRS4, KBTBD12, KIAA1549L, KIAA1671, KIDINS220, KIF21B, KLHDC8B, LARP4, LGALS4, LPCAT3, LRPPRC, LRRC56, LRRK2, LY96, MAGIX, MANEA, MCMBP, MED18, METTL17, MFSD6L, MFSD8, MGARP, MNMIP1, MPHOSPH8, MTMR1, MUC4, MUC7, MUTYH, MYOT, NASP, NEB, NEIL3, NEK4, NELFB, NHLRC2, NMBR, NPPC, NRP1, NSMAF, NUDT22, NUFIP1, ODR4, OPALIN, P4HA1, PDE10A, PDE4C, PDPN, PFAS, PKDREJ, POPDC1, PRAP1, PRRT4, PRSS53, PTGR1, PTX3, QRICH2, QSOX1, RAB9A, RABAC1, RANBP3L, RARS2, RASSF1, RHBDF2, RNASET2, ROBO4, RPRD2, RRBP1, RRP1B, SAMD14, SCAF11, SCML1, SEC24C, SEH1L, SELPLG, SGSM3, SH2B3, SLC13A1, SLC13A4, SLC18B1, SLC25A48, SLC30A1, SLC30A10, SLC39A9, SLC6A3, SMAD4, SMTN, SNIP1, SPAG17, SPATA31H1, SPINK5, SPN, SPTBN5, SRI, SRP54, ST18, STK31, STUM, SYCE2, TASOR2, TBCD, TCTN2, TESPA1, TFAP2A, TICAM2, TIPE2, TMC4, TMEM168, TMEM270, TMEM61, TMEM92, TOM1L1, TPR, TRAPPC14, TRH, TRIM40, TRMT10B, TSPAN2, VAC14, VEGFD, VEPH1, VPS53, WDR41, WDR70, ZACN, ZBTB33, ZC3HAV1, ZC3HAV1L, ZCWPW1, ZDBF2, ZDHHC20, ZMYND12, ZNF511, ZNF629, ZSCAN10

Column: 12863_2017_580_MOESM1_ESM.xlsx-Table_S7-Unnamed_2
Genes (414): ABCA9, ABCB4, ABCC2, ABL1, ACAN, ADAMTS14, ADCY6, ADGRF3, ADGRF4, ADGRL1, ADTRP, AFAP1L1, AFF4, AGTRAP, AGXT2, AHCTF1, AHNAK2, AHSG, AKAP13, AKNA, ALDH1L2, ALG11, ALPK2, ALPK3, ANGPTL6, ANKFY1, ANKK1, AP4E1, APOB, APOBR, ASPH, ATP10A, ATP7B, ATP8B1, BANK1, BARD1, BCAR1, BCL2L14, BFSP1, BOD1L1, BPIFA1, BPIFB1, BPTF, BTAF1, C11orf16, C20orf173, C2CD3, C2orf78, C3orf49, C4BPA, C5AR1, C6, CAD, CAGE1, CAPN7, CARD8, CARMIL2, CAST, CASTOR1, CATSPER1, CCDC136, CCDC141, CCDC15, CCDC17, CCDC38, CCDC51, CCDC63, CCDC82, CD163, CD180, CDHR5, CECR2, CEL, CENPE, CENPF, CEP250, CEP89, CEP97, CES5A, CFAP65, CHADL, CNTN4, COL10A1, COL4A4, COL5A3, COL6A1, COL6A6, COL7A1, CPNE1, CRACD, CRPPA, CSMD3, CSNK1D, CTCFL, CUL9, CX3CR1, CYBA, CYP17A1, CYP27B1, CYP2F1, CYP2U1, DACT2, DCHS2, DCP1B, DCSTAMP, DENND3, DFFA, DGKQ, DGLUCY, DHRS13, DISP1, DNAAF1, DNAH11, DNAH9, DNAJB7, DNAJC1, DNAJC22, DNMBP, DPY19L3, DSG1, DSP, DYNC2H1, EEF2K, EFHC1, EGF, ELOA, EMILIN3, EVI2B, EXD2, EXO1, EXPH5, FADS3, FAM161B, FAM178B, FAM184B, FAM186A, FAM186B, FANCF, FANCM, FAT4, FBXL16, FBXL19, FCAMR, FCGBP, FFAR1, FIGNL1, FMO2, FNIP2, FOCAD, FREM2, FTH1, GCC2, GDE1, GGCX, GJA9, GM2A, GPATCH3, GPNMB, GPR151, GPR161, GREB1, GTF3A, HGSNAT, HIRIP3, HIVEP1, HOGA1, HPS1, HPSE, HRH1, ICAM4, IGF2R, IL17RD, IL1A, IL22RA1, ILDR1, IMPG2, INHBC, IRGM, IRS4, ISX, ITGA6, ITPRID1, ITPRID2, ITPRIPL1, IYD, JCAD, KANK2, KCNMB3, KIAA0319, KIAA1549L, KIAA1614, KIAA1671, KIDINS220, KIF21B, KIF2B, KIFC2, KMT2B, KNG1, KNOP1, KPNA7, KRT23, KRT3, LAMA1, LAMA2, LAMC3, LDHD, LENG8, LENG9, LGALS4, LIMA1, LONP2, LRBA, LRRC66, LY96, LYST, MADD, MAGIX, MAMSTR, MAP1A, MBL2, MCM10, MED13, MICAL1, MKI67, MKKS, MMP1, MMP27, MPO, MRGPRD, MRPL4, MRPL55, MRPS31, MRTFA, MRTO4, MS4A8, MVD, MYO15A, MYOT, NAGA, NAT10, NCAN, NCAPH, NCKAP5, NCKAP5L, NEB, NEK5, NMI, NNMT, NOD2, NOTCH2, NR0B2, NRROS, NSMAF, NUDT9, NUFIP1, NUP210, OAT, ODR4, OR10J5, OR1D2, OR4P4, OR51C1, OR51I1, OR51I2, OR8B4, PADI3, PANX1, PARP14, PCDH15, PCNT, PCNX1, PER2, PER3, PFAS, PHKB, PIGV, PIK3C2G, PJA2, PKHD1L1, PLA2G3, PLEKHG6, PLEKHH2, PLXNB1, PMS2, POM121L2, PPDPF, PRRT4, PRSS16, PRSS53, PSEN2, PTGIR, PTPN4, PTPRE, QNG1, RALGAPA1, RALGDS, RAPGEF5, RARS2, RBM23, RCC1L, RELN, RERE, REV3L, RFWD3, RGSL1, ROBO4, ROS1, RPL35, RPS6KC1, RRBP1, RRP1B, RTN3, RUNDC1, RWDD2B, RXFP2, SCRN2, SEC24C, SELPLG, SENP5, SERPINA12, SERPINF1, SET, SFI1, SFN, SFXN2, SGO2, SGSM3, SH3TC2, SHROOM2, SLC13A1, SLC18B1, SLC26A7, SLC30A10, SLC4A5, SLC5A1, SLCO2B1, SMTN, SNAI3, SND1, SNIP1, SP4, SPAG17, SPARCL1, SPATA45, SPHKAP, SPINK5, SPN, SPTBN5, SRI, SRRM2, STARD9, STEAP3, STIL, STIM1, STK31, STOX2, SVEP1, SWSAP1, SYNE1, SYNE2, SYNJ2, SYT13, TARBP1, TASOR2, TATDN3, TBCD, TCEA1, TCOF1, TCTN2, TDRD12, TENM1, TFG, TG, TGM7, THNSL1, TJP1, TLE2, TMC4, TMPRSS11F, TPR, TRA2A, TRAF3IP3, TRAPPC14, TRPM2, TSPAN10, TSPOAP1, TTBK2, TTN, UBA7, UBE2T, UBQLN1, UCN2, UNC45B, URB1, USP34, USP43, USP6NL, USPL1, VARS2, VCAM1, VCAN, VEGFD, VILL, VN1R2, VPS13B, VPS18, WDCP, XDH, ZC3HAV1, ZC3HC1, ZDBF2, ZEB1, ZNF483, ZNF639

Column: 12863_2017_580_MOESM1_ESM.xlsx-Table_S9-The_overlapped_genes_42_for_lung_pSI_threshold_0_05_are
Genes (41): APOBR, BPIFA1, BPIFB1, C4BPA, C5AR1, CATSPER1, CCDC141, CCDC17, CD163, CD180, COL6A6, CYBA, CYP2F1, DENND3, DISP1, DNAAF1, DNAH9, EVI2B, FMO2, ICAM4, IL1A, LAMC3, MMP1, MPO, NCKAP5, NEK5, PARP14, PCDH15, PKHD1L1, PLA2G3, PLEKHH2, PTGIR, PTPRE, RAPGEF5, ROBO4, ROS1, SELPLG, SLCO2B1, SPN, TRAF3IP3, VCAN

Column: 12863_2017_580_MOESM1_ESM.xlsx-Table_S9-The_overlapped_genes_21_for_liver_pSI_threshold_0_01_are
Genes (21): ABCB4, ABCC2, AGXT2, AHSG, ANGPTL6, APOB, C4BPA, C6, CDHR5, CES5A, DNAJC22, FCAMR, INHBC, KNG1, MBL2, NNMT, NR0B2, SLC30A10, SLC38A4, STEAP3, XDH
